Paper: PMC13814554 (part 1 of 4)
Gene lists read by software from the paper's tables and supplementary files (Rummagene). Names were converted to human gene symbols, whatever the organism studied; row order is not kept.

Column: mmc4.xlsx-CellTypes-gene
Genes (936): A2M, ABCA8, ABCB1, ACADVL, ACKR1, ACSL1, ACTA2, ACTB, ACTG1, ADAMTS1, ADAMTS9, ADGRL4, ADGRV1, ADIRF, AEBP1, AHNAK, AHR, AHSP, AIF1, AKAP12, AKAP13, AKR1B1, ALAS1, ALAS2, ALDH1A1, ALDH3A2, ALKAL2, ALOX5AP, ANGPTL4, ANK1, ANK3, ANKRD11, ANKRD28, ANP32B, ANXA1, ANXA2, ANXA5, AP1S2, APLP2, APOC1, APOD, APOE, APOLD1, APP, AQP1, AREG, ARFGAP3, ARHGAP15, ARHGAP29, ARHGDIB, ARID5B, ARL4C, ARPC1B, ARPC3, ASAH1, ASPN, ATF3, ATP1B3, ATP2B1, ATP5IF1, ATP5MC2, ATP5MG, AZU1, B2M, BANK1, BCAM, BCL2A1, BEX1, BGN, BHLHE40, BLVRB, BRI3, BSG, BST2, BTF3, BTG1, BTG2, C11orf96, C12orf75, C1QA, C1QB, C1QC, C1QTNF4, C1R, C1S, C1orf162, C2CD4B, C3, C5AR1, C7, CA1, CA2, CALCRL, CALD1, CALM1, CALM2, CALR, CANX, CAPG, CAT, CAV1, CAVIN1, CAVIN2, CAVIN3, CCDC50, CCDC80, CCDC85B, CCL2, CCL20, CCL3, CCL3L1, CCL4, CCL4L2, CCL5, CCN1, CCN2, CCND1, CCR7, CD14, CD151, CD163, CD2, CD34, CD36, CD37, CD3D, CD3E, CD3G, CD44, CD46, CD52, CD55, CD59, CD63, CD68, CD69, CD7, CD74, CD79A, CD79B, CD81, CD83, CD9, CD93, CD99, CDH19, CDKN1A, CEBPB, CEBPD, CENPF, CFD, CFH, CHCHD2, CHGA, CHGB, CHL1, CHMP1B, CIMIP2B, CKS2, CLDN5, CLEC11A, CLEC14A, CLEC7A, CLIC1, CLIC3, CLIC4, CLU, CMTM5, CNN3, CNOT6L, CNP, COL14A1, COL15A1, COL18A1, COL1A1, COL1A2, COL3A1, COL4A1, COL4A2, COL6A1, COL6A2, COL6A3, COMT, CORO1A, COTL1, COX20, COX4I1, COX6A1, COXFA4L2, COXFA4L3, CPB1, CPE, CPEB4, CPOX, CPVL, CREB5, CREM, CRIP2, CRYAB, CSRP1, CST3, CST7, CSTA, CSTB, CTHRC1, CTNNAL1, CTSB, CTSC, CTSD, CTSG, CTSH, CTSK, CTSL, CTSS, CTSZ, CUTA, CXCL12, CXCL14, CXCL2, CXCL3, CXCL8, CXCR3, CXCR4, CYB5B, CYBA, CYBB, CYP11B1, CYP11B2, CYP1B1, CYP21A2, CYSTM1, DAD1, DBH, DBI, DCN, DDX24, DDX5, DERL3, DHCR24, DLK1, DNAJA1, DNAJB1, DNAJC12, DNASE1L3, DNTT, DPT, DST, DSTN, DUSP1, DUSP2, DUSP6, DUT, ECSCR, EDF1, EDNRB, EEF1A1, EEF1B2, EEF1D, EFEMP1, EFHD2, EGFL7, EGR1, EIF1, EIF1AY, ELANE, ELK3, EMCN, EMP1, EMP2, EMP3, ENG, ENO1, EPAS1, EPHX1, ERBB3, EREG, ERN1, ERP29, ESAM, ETS1, ETS2, EZR, FABP4, FAM177A1, FAM178B, FAU, FBLN1, FBN1, FCER1G, FCGR3A, FCGRT, FCN1, FDPS, FDX1, FGF7, FGL2, FILIP1L, FKBP1A, FLT1, FN1, FNDC4, FOS, FOSB, FSTL1, FSTL3, FTH1, FTL, FXYD1, FYB1, FYTTD1, G0S2, GADD45B, GADD45G, GAL, GALNT2, GAP43, GAPDH, GAS7, GATM, GCNA, GEM, GFRA3, GFUS, GJA1, GJA4, GLRX5, GLUL, GMFG, GNA15, GNAI2, GNAS, GNG11, GNLY, GPC3, GPM6B, GPNMB, GPR183, GPR65, GRAMD1B, GRN, GSN, GSTO1, GSTP1, GYPA, GYPB, GYPC, GZMA, GZMB, GZMK, H1-0, H1-10, H1-4, H2AJ, H2AZ1, H3-3B, H4C3, HAGH, HBA1, HBA2, HBB, HBD, HBG2, HBM, HCST, HEMGN, HERPUD1, HES1, HES6, HIF1A, HINT1, HLA-A, HLA-B, HLA-C, HLA-DMA, HLA-DPA1, HLA-DPB1, HLA-DQA1, HLA-DQA2, HLA-DQB1, HLA-DRA, HLA-DRB1, HLA-DRB5, HLA-E, HMBS, HMGB1, HMGB2, HMGN2, HMOX1, HNRNPA1, HNRNPH1, HOPX, HSD3B2, HSP90AA1, HSP90AB1, HSP90B1, HSPA1A, HSPA1B, HSPA5, HSPA6, HSPA8, HSPB1, HSPD1, HSPE1, HSPG2, HSPH1, HYAL2, ICAM1, ID1, ID3, IER2, IER3, IER5, IFI27, IFI6, IFITM2, IFITM3, IGF1, IGFBP2, IGFBP3, IGFBP4, IGFBP5, IGFBP6, IGFBP7, IGLL5, IL1B, IL1RN, IL32, IL3RA, IL6ST, IL7R, INAFM1, INSIG1, INSR, IRF4, IRF7, IRF8, ISG20, ITGA2, ITGA6, ITGB1, ITGB2, ITGB8, ITIH5, ITM2A, ITM2B, ITM2C, JCHAIN, JMJD1C, JPT1, JUN, JUNB, JUND, KCNK3, KCNMB4, KCTD12, KLF1, KLF2, KLF4, KLF6, KLRB1, KTN1, L1CAM, LAMA4, LAMB1, LAPTM4A, LAPTM5, LCP1, LDHA, LDLR, LDLRAD4, LEPROTL1, LGALS1, LGALS3, LGALS3BP, LGI4, LGMN, LHFPL6, LILRA4, LITAF, LMNA, LRP1, LST1, LTB, LTBP4, LUM, LXN, LY6E, LY9, LYZ, MACROH2A1, MAL, MALT1, MAP1B, MAP1LC3B, MAP3K8, MARCKS, MATN2, MCAM, MCL1, MDK, MEF2C, METRN, METRNL, MFAP4, MFAP5, MFGE8, MGP, MGST1, MGST3, MIA, MIF, MIMS2, MINPP1, MMP2, MNDA, MOB4, MPC2, MPO, MPZ, MRPL33, MS4A1, MS4A3, MS4A6A, MS4A7, MSMO1, MSN, MT-ATP6, MT-ATP8, MT-CO1, MT-CO2, MT-CO3, MT-CYB, MT-ND1, MT-ND3, MT-ND4, MT-ND4L, MT-ND5, MT1A, MT1E, MT1M, MT1X, MT2A, MT3, MXD1, MYBL2, MYH11, MYH9, MYL12A, MYL12B, MYL4, MYL6, MYL9, MYOT, MZB1, NAMPT, NAP1L1, NCOA7, NDRG1, NDRG2, NDUFA11, NDUFB4, NEDD9, NFE2L2, NFKBIA, NHERF2, NINJ1, NKG7, NME1, NME4, NNAT, NNMT, NOTCH3, NPC2, NPDC1, NPM1, NPY, NR2F2, NR3C1, NR4A1, NR4A3, NRN1, NRXN1, NTM, NUCB2, NUPR1, NUSAP1, OAT, OAZ1, OGN, OLR1, P4HB, PABPC1, PALMD, PARK7, PCLAF, PCOLCE, PDCD4, PDGFRB, PDK4, PDLIM1, PDLIM4, PEBP1, PECAM1, PEG10, PFN1, PGLS, PGRMC1, PHLDA1, PHOX2A, PI16, PLA2G2A, PLAAT3, PLAC8, PLAC9, PLAT, PLAUR, PLCG2, PLD4, PLEK, PLEKHA4, PLIN2, PLP1, PLP2, PLPP1, PLPP3, PLVAP, PMEPA1, PMP2, PMP22, PNP, PNRC1, PODXL, POLB, POMP, POR, POSTN, PPDPF, PPIB, PPIF, PPP1R14A, PPP1R14B, PPP2R1A, PRCP, PRDX1, PRDX2, PRKAR2B, PRNP, PROS1, PRRX1, PRSS23, PRSS57, PRTN3, PSAP, PSMB1, PTGDS, PTMA, PTP4A1, PTPRC, PTPRZ1, PTTG1, PYCARD, QKI, RAB11FIP1, RAB32, RAD23A, RAMP2, RAMP3, RAN, RANBP2, RARRES1, RARRES2, RBBP7, RBP1, RBX1, RCAN1, RDX, REL, RELN, RETN, RFESD, RGCC, RGS1, RGS16, RGS2, RGS5, RHAG, RHCE, RHOB, RHOC, RILPL2, RNASE1, RNASE2, RNASE6, RNASET2, RND3, RPL10, RPL11, RPL12, RPL13, RPL13A, RPL14, RPL15, RPL18, RPL18A, RPL19, RPL21, RPL22, RPL23A, RPL26, RPL27, RPL27A, RPL28, RPL29, RPL3, RPL30, RPL31, RPL32, RPL34, RPL35, RPL36, RPL36AL, RPL37, RPL37A, RPL38, RPL39, RPL4, RPL41, RPL6, RPL7, RPL7A, RPL9, RPLP0, RPLP1, RPS10, RPS11, RPS12, RPS13, RPS14, RPS15, RPS15A, RPS17, RPS18, RPS19, RPS2, RPS23, RPS24, RPS25, RPS26, RPS27, RPS27A, RPS28, RPS29, RPS3, RPS3A, RPS4X, RPS4Y1, RPS5, RPS6, RPS7, RPS8, RPS9, RRBP1, S100A10, S100A11, S100A12, S100A13, S100A16, S100A4, S100A6, S100A8, S100A9, S100B, SAMSN1, SARAF, SAT1, SCARB1, SCN7A, SCT, SDCBP, SDS, SEC61B, SEL1L3, SELE, SELENOM, SELENOP, SELENOS, SELENOW, SELL, SEMA3B, SEPTIN7, SERF2, SERP1, SERPINA1, SERPINB1, SERPINE1, SERPINF1, SERPING1, SERTAD1, SET, SFRP1, SFRP2, SFRP4, SGCE, SGK1, SH3BGRL3, SH3BP5, SKP1, SLC11A1, SLC15A4, SLC25A37, SLC25A39, SLC2A3, SLC4A1, SLC7A5, SMIM1, SMPD3, SNCA, SOAT1, SOCS3, SOD2, SOD3, SOX4, SOX6, SPARC, SPARCL1, SPCS1, SPI1, SPIB, SPON2, SPP1, SPRY1, SPTA1, SPTBN1, SRGN, SRP14, SRPX, SRSF7, SSR4, STAR, STC1, STK17B, STK4, STMN1, STMN2, STOM, SUB1, SUMO2, SYNGR1, TAGLN, TAGLN2, TAMALIN, TBX3, TCF4, TCIM, TCL1A, TFDP1, TFPI2, TFRC, TGFBR2, THBD, THBS1, THBS4, THY1, TIMP1, TIMP2, TIMP3, TINAGL1, TKT, TM4SF1, TMEM14B, TMEM14C, TMEM176A, TMEM176B, TMEM59, TMOD2, TMSB10, TMSB4X, TNFAIP3, TNFRSF12A, TNFRSF13C, TNFRSF1B, TOMM7, TPM1, TPM2, TPM3, TPM4, TPT1, TSC22D1, TSC22D3, TSC22D4, TSPAN11, TSPAN13, TSPO, TSPO2, TTYH1, TUBA1A, TUBA1B, TUBA4A, TUBB, TUBB2B, TUBB4B, TXN, TXNIP, TYMP, TYROBP, UBA52, UBAC1, UBB, UBC, UGCG, UPP1, UQCC5, UROD, UROS, VAMP8, VCAN, VEGFA, VIM, VPREB3, VWA1, VWF, WHR1, WWTR1, XKR4, YBX1, YBX3, YPEL5, YWHAE, ZBTB20, ZC3HAV1, ZEB2, ZFAND2A, ZFP36, ZFP36L1, ZFP36L2, ZNF331

Column: mmc6.xlsx-Associated_genes-A6580_Partition1_module_genes
Genes (55): CBX1, CD74, CHGB, EEF1A1, HLA-DQA1, HLA-DRA, HLA-DRB1, HMGB1, HSP90AB1, KCTD14, NPM1, NUCLEOLIN, PTMA, RPL10A, RPL11, RPL12, RPL13, RPL13A, RPL18A, RPL21, RPL23A, RPL26, RPL30, RPL31, RPL32, RPL34, RPL35A, RPL36, RPL36A, RPL37, RPL38, RPL39, RPL41, RPL5, RPL6, RPL7, RPLP1, RPLP2, RPS10, RPS12, RPS14, RPS15A, RPS18, RPS19, RPS24, RPS27, RPS29, RPS6, RPS7, RPS8, RSRC2, SRGN, ST13, TMSB4X, TPT1

Column: mmc6.xlsx-Associated_genes-A6698_Partition1_module_genes
Genes (149): A1BG, ABLIM1, ARHGAP36, ATP5MC2, BRK1, BTF3, BTG2, C19orf53, CALY, CAMK2B, CARTPT, CCDC57, CD163L1, CDKN1C, CHCHD2, CHGA, CLIC3, CNTN1, COMMD6, COX4I2, COX5B, COX7A2L, CRH, CRIP1, DBNDD2, DKK1, DNAJC4, DUSP2, DUSP23, EEF1A1, EIF1, EIF3E, EIF3G, EIF3I, EIF3K, FAU, GCHFR, GEM, GJC3, H1-2, H2AC25, H2AC6, H3-3B, HSPB1, ID1, KCNK9, LAGE3, LHFPL6, MAGEA4, MICOS13, MIF, MT1F, MYL6, MYL6B, NACA, NDRG1, NDUFA2, NEFM, NOP53, NPM1, NR4A1, NSA2, OST4, PFDN5, PGAM2, PNMA5, RAB34, RACK1, RBP1, RIC3, RPL10, RPL10A, RPL11, RPL12, RPL13, RPL14, RPL15, RPL18, RPL18A, RPL19, RPL21, RPL22, RPL23A, RPL24, RPL26, RPL27A, RPL28, RPL3, RPL30, RPL32, RPL35A, RPL36, RPL37, RPL39, RPL4, RPL41, RPL6, RPL8, RPLP0, RPLP1, RPLP2, RPS12, RPS13, RPS14, RPS15A, RPS16, RPS18, RPS19, RPS2, RPS21, RPS23, RPS24, RPS26, RPS27, RPS27A, RPS28, RPS3, RPS4X, RPS5, RPS7, RPS8, RPS9, RPSA, S100A13, S100A4, SELENOH, SERF2, SERPINH1, SLC18A1, TBX2, TENT5A, TGFB1, TIPARP, TMEM14A, TMEM256, TMEM258, TMEM59, TNNI2, TPM2, TPT1, TRMT112, TTC39C, UBA52, UBE2E2, UBL5, UQCRH, VIM, ZMAT4, ZNHIT1

Column: mmc6.xlsx-Associated_genes-A6912_Partition2_module_genes
Genes (34): CDKN1C, CEP112, CYP3A5, DBF4B, DIRAS1, DLK1, EIF3E, EPS15L1, FAM110D, FGF7, GAL, GNAS, HFM1, HSD11B2, LYSMD4, NAV3, NDRG1, NFYA, PPP1R13L, RGS4, RGS5, RPL18A, RPS27, RPS28, RPS8, SFMBT1, SIK2, SLC7A8, SPMIP6, ST8SIA1, SYCP2, TRIM47, TTC7B, URB1

Column: mmc6.xlsx-Associated_genes-A7743_Partition1_module_genes
Genes (382): A1BG, ACTG1, ADGRB3, ALCAM, ALYREF, APP, ARC, ARF4, ARF5, ARGLU1, ATF3, ATP1B1, ATP5F1E, ATP5MC2, ATP5MC3, ATP5ME, ATP5MG, ATP5MK, ATP6V0A1, ATP6V0B, BBC3, BEX2, BRI3, BSG, BTF3, BTF3L4, BUD31, C11orf96, C1D, C1QBP, C1orf52, CADM1, CADM2, CALB1, CALD1, CALR, CANX, CARTPT, CCNB1IP1, CCND1, CCT4, CD24, CD63, CD81, CD9, CDC42, CDK6, CDKN1C, CFAP20, CGA, CHGA, CHGB, CHORDC1, CHRNA3, CHRNA7, CIAO2B, CIRBP, CITED2, CLK1, CLU, CNTN1, COMMD6, COPS9, COX5B, COX6A1, COX6B1, COX6C, COX7A2, COX7A2L, COX7C, CREB5, CRH, CTHRC1, CTNNB1, CUTA, CYB561, CYRIB, DBH, DCAF13, DDC, DDX21, DGUOK, DLC1, DLK1, DNAJB1, DNAJB6, DPP6, DUSP1, DUSP10, EEF1A2, EGR1, EIF1, EIF2A, EIF3E, EIF3H, EIF3I, EIF3K, EIF4A1, EIF4A2, EIF5A, ELOB, EMC10, FGF14, FIS1, FOS, FOSB, GABARAPL2, GADD45A, GAL, GATA2, GATA3, GLCCI1, GNAS, GNG5, GPR22, GSTP1, GTF2H5, GUK1, H1-0, HMGCS1, HMX1, HNRNPH1, HRK, HSBP1, HSP90AB1, HSP90B1, HSPA1A, HSPA1B, HSPA5, HSPA6, HSPB1, HSPD1, HSPE1, HSPH1, ICA1, IDS, IER2, IFNGR1, IGFBP2, IRS2, ISL1, ITM2B, ITM2C, JUN, JUNB, JUND, KCTD16, KIDINS220, KIF1A, KRT10, KRTCAP2, LAPTM4A, LMNA, LNPK, LRRC75A, LTAP1, LUC7L3, MAGED2, MAP1LC3A, MARCKSL1, MBNL2, MDK, MDM4, MEIS2, MICOS13, MIF, MLF1, MROH8, MRPL33, MRPS21, MRPS26, MSI2, MSMO1, MT-CO1, MT-CO2, MT-ND3, MT-ND4L, MTX2, MUC12, MXRA7, MYADM, MYCN, MYDGF, N4BP2L2, NCBP2, NCOA7, NDRG1, NDUFA13, NDUFAF8, NDUFB9, NDUFC2, NDUFS5, NELFCD, NELL1, NICOL1, NLRP1, NME1, NME3, NNAT, NPM1, NPY, NR2F1, NYAP2, OAZ1, OST4, PAIP2, PAK1IP1, PCBP2, PCOLCE, PCSK1N, PDIA3, PDIA6, PEG3, PENK, PET100, PFDN2, PFDN4, PFDN5, PGRMC1, PHB1, PHB2, PHF3, PHOX2A, PLD3, PMEPA1, PNISR, PNOC, POLR1D, POLR2K, PPDPF, PPIB, PPP1CB, PPP1R15A, PRDX1, PRMT1, PROX1, PRPH, PRSS3, PSMB1, PTPRN, RABAC1, RABGGTB, RAMP1, RBIS, RBM3, RCN2, RGS4, RGS5, RHOB, RNMT, ROMO1, RPAIN, RPL10, RPL11, RPL12, RPL18, RPL18A, RPL19, RPL22L1, RPL24, RPL26, RPL27, RPL28, RPL30, RPL32, RPL34, RPL35A, RPL36, RPL36A, RPL38, RPL39, RPL41, RPL5, RPL8, RPS10, RPS12, RPS13, RPS15A, RPS18, RPS19, RPS21, RPS25, RPS27, RPS27A, RPS28, RPS4Y1, RPS5, RPS7, RPS8, RRP15, RSL24D1, RTN1, S100A10, S100A6, SARAF, SAT2, SCAND1, SCG2, SCG5, SCN9A, SEC11A, SEC61G, SELENOH, SELENOK, SELENOS, SELENOW, SERBP1, SERINC1, SEZ6L, SF3B6, SFRP1, SLC18A2, SLC3A2, SLCO3A1, SLIT3, SNCA, SNRPB2, SNRPD2, SNRPE, SNX3, SORCS3, SPCS2, SQLE, SRGAP3, SRP9, SRSF6, SSR2, STMN4, STMP1, STRAP, SUB1, SUMO1, SUPT4H1, SYT1, TAC3, TATDN1, TBCA, TERF2IP, TH, TIMM13, TIMP3, TKT, TM2D1, TMA7, TMCO1, TMEM14A, TMEM14C, TMEM176A, TMEM176B, TMEM258, TMEM59, TMEM59L, TNR, TOB1, TOMM20, TPM1, TPM2, TRA2A, TRMT112, TTC9B, TUBB2A, UBB, UBL5, UCHL1, UQCR11, UQCRB, UQCRH, UQCRQ, VEGFA, VGF, VIM, VIP, WDR83OS, WFDC2, WTAP, XBP1, YRDC, YWHAE, YWHAG, ZDBF2, ZFAND2A, ZNF428

Column: mmc6.xlsx-Associated_genes-A7743_Partition2_module_genes
Genes (41): ABCG2, ACOT13, ANKRD27, APOL6, CDAN1, CR1L, CXorf38, DPEP2, EBP, ERMAP, FAM178B, GANC, GVQW3, H2AC8, HBB, KDM2B, KIF17, KLF1, LYSET, MID1IP1, MRRF, NAPEPLD, NDUFAF6, NECAP2, NMI, OSBPL3, PDPR, PKLR, PTCD1, RFT1, RIBC2, RREB1, RUSF1, SERPINI1, SLC2A4, TGDS, TLCD3A, TSC22D4, VSIG8, ZBTB2, ZNF136

Column: mmc6.xlsx-Associated_genes-A7781_Partition1_module_genes
Genes (157): ANTKMT, ANXA1, ARHGDIB, ATP5F1E, B2M, BEX1, BEX2, BRI3, CALR, CALY, CD2, CD63, CD74, CD81, CDKN1C, CFAP20, CHGA, CHGB, CLU, CNN1, COMMD6, COPS9, COX5B, COX7C, COXFA4L2, CREM, DLK1, EEF1A2, EIF1, FAM162B, FIS1, FTH1, FTL, GAL, GNAS, GNG3, GPR22, GRIA2, GUK1, H3-3B, HLA-A, HLA-B, HLA-C, IGFBP2, ITM2B, ITM2C, JUNB, JUND, LAMTOR4, LGALS1, LMNA, LTB, MDK, METRN, MICOS13, MRPL33, MT-ND2, MT-ND4L, MT-ND5, MYCBP2, MYL12A, MYL6, N4BP2L2, NDUFA13, NDUFAF8, NICOL1, NLRP1, NME3, NUDT7, OST4, PAGE5, PCDHGA7, PCP4, PCSK1N, PDE6B, PDLIM2, PEG10, PFDN5, PHOX2A, PKIB, PLA2G6, PLD3, POLR1D, POLR2L, PPDPF, PPP1R14B, PRCD, PRDX5, RAMP1, RGS5, RPL11, RPL13, RPL28, RPL30, RPL34, RPL36, RPL36A, RPL37, RPL37A, RPL38, RPL39, RPL41, RPL8, RPLP2, RPS10, RPS13, RPS14, RPS15A, RPS18, RPS19, RPS21, RPS26, RPS27, RPS28, RPS29, RPS3, RPS4X, RPS4Y1, RPS7, S100A4, S100A6, SARAF, SAT1, SCG2, SCG5, SCN11A, SEPSECS, SEZ6L2, SH3BGRL3, SLC18A1, SLC25A6, SNCA, SRGN, STMN4, SYT1, SYTL4, TANC2, TG, TH, TM7SF2, TMEM258, TMEM59L, TMSB10, TMSB4X, TPT1, TRMT112, TSC22D3, TTC9B, TUSC3, UQCR11, UQCRB, UQCRH, VGF, VIM, XK, ZDBF2, ZFP36L1

Column: mmc6.xlsx-Associated_genes-A7781_Partition2_module_genes
Genes (33): ATG9B, C5orf63, CABYR, CCR6, CDIP1, CDK18, CDKN2AIP, CEP55, CRH, DLK1, DRC10, EBLN2, EIF2B2, FAM199X, GNL3L, GUCD1, HMGN5, KHK, MOK, NANP, OMA1, PDXK, PGBD1, PKD1, PLEKHG3, PLK4, RAB33A, RSPH14, SHANK3, SPINT1, THBS4, ZNF134, ZNF222

Column: mmc6.xlsx-Associated_genes-A7825_Partition1_module_genes
Genes (34): ACTG1, FTH1, GADD45G, GAP43, GAPDH, H3-3B, ISL1, JPT1, JUN, KRT19, LUC7L3, MDK, MT-CO1, MT-CO2, MT-ND2, MT-ND4, NPY, ODC1, PCSK1N, PHOX2B, PPDPF, RHOB, RPL10, RPL38, RPL6, RPS19, RPS26, RPS3, SOX4, TMSB4X, TPT1, TSC22D1, TUBA1A, TUBA1B

Column: mmc6.xlsx-Associated_genes-A7825_Partition2_module_genes
Genes (33): ACO2, ALDH9A1, ANGPT1, ARMC7, B4GALT7, C8orf58, CSNK1G1, ELOVL1, FAIM, GEMIN6, GEMIN8, INTS14, KCNC1, KDM5C, MPV17L2, MSH2, OBSL1, PICALM, PINK1, PPARA, PROCA1, RGS4, RNF112, RNF212, SCFD2, STXBP4, TAF2, TNFRSF1B, TNFRSF21, UBQLN4, VPS53, WDR76, ZNF570

Column: mmc6.xlsx-Associated_genes-A8415_Partition1_module_genes
Genes (10): EEF1A1, MARCKSL1, NPM1, PPIB, PTMA, RPLP0, RPS15A, RPS19, RPS21, RPS3

Column: mmc6.xlsx-A6580_Partition_1_GAM-gene_short_name; mmc6.xlsx-A6580_Partition_1_GAM-gene_id
Genes (37): AKAP12, AKAP9, ARGLU1, ASAP1, BMPR1B, CBX1, CENPF, CFDP1, CHGB, CYB561, DBH, DYNC2I1, EEF2, EIF3E, H2AC6, KANSL1, LRRC4C, LUC7L3, MAP1B, MAP2, MARCKS, MESD, NUCLEOLIN, PNISR, RPL6, RPS18, RPS7, RSRC2, SMARCE1, SOX11, SYTL4, TCEAL3, TLE4, TMX4, TPM1, ZEB1, ZNF326

Column: mmc6.xlsx-A6698_Partition_1_GAM-gene_short_name; mmc6.xlsx-A6698_Partition_1_GAM-gene_id
Genes (140): A1BG, ABLIM1, ARHGAP36, ATP1B2, ATP5MC2, BRK1, BTF3, BTG2, C19orf53, CALY, CARTPT, CCDC57, CD163L1, CDKN1C, CHCHD2, CHGA, CNTN1, COMMD6, COX4I2, COX5B, CRH, CRIP1, DDOST, DKK1, DUSP23, EEF1A1, EIF1, EIF3E, EIF3G, EIF3K, ETS2, FAU, GCHFR, GEM, GSTM3, GSTM5, H1-2, H2AC25, H2AC6, H3-3B, HSPB1, ID1, KCNK9, LAGE3, LHFPL6, MAGEA4, MICOS13, MIF, MRPS25, MT1F, MYL6B, NACA, NDRG1, NEFM, NPM1, NR4A1, NSA2, OST4, PFDN5, PGAM2, PNMA5, RAB34, RACK1, RBP1, RGS4, RIC3, RPL10, RPL10A, RPL11, RPL12, RPL13, RPL14, RPL15, RPL18, RPL18A, RPL19, RPL21, RPL22, RPL23A, RPL26, RPL27A, RPL28, RPL3, RPL30, RPL32, RPL35A, RPL36, RPL37, RPL39, RPL4, RPL41, RPL6, RPL8, RPLP0, RPLP1, RPLP2, RPS12, RPS13, RPS14, RPS15A, RPS16, RPS18, RPS19, RPS2, RPS21, RPS23, RPS24, RPS26, RPS27, RPS27A, RPS28, RPS3, RPS4X, RPS5, RPS7, RPS8, RPS9, RPSA, S100A13, S100A4, SELENOH, SERF2, SERPINH1, SLC18A1, SLC1A1, TBX2, TGFB1, TIPARP, TMEM256, TMEM258, TPM2, TPT1, TRMT112, TTC39C, UBA52, UBE2E2, UPK2, UQCRH, VIM, ZNHIT1

Column: mmc6.xlsx-A6698_Partition_2_GAM-gene_short_name; mmc6.xlsx-A6698_Partition_2_GAM-gene_id
Genes (452): ABCC9, ACAA2, ACTN1, ALYREF, ANLN, ANP32A, ANP32B, ANP32E, AOPEP, ARC, ARHGAP36, ARL6IP6, ASF1B, ATAD2, ATAD5, ATP10D, ATP1B3, ATP5F1D, ATP5MC1, ATP5ME, ATP5PO, ATP6V1G1, AURKB, B2M, BARD1, BCAP29, BEX3, BIRC5, BLOC1S1, BRCA1, BRCA2, BRIP1, BTG3, C11orf96, C21orf58, CALM1, CAMK2N1, CARHSP1, CASP3, CCDC14, CCDC152, CCNA2, CCND1, CD47, CDC45, CDC6, CDCA4, CDCA5, CDK1, CDK4, CDK6, CDKN2C, CDKN3, CDT1, CEBPD, CENPF, CENPH, CENPK, CENPM, CENPN, CENPQ, CENPU, CENPV, CENPW, CENPX, CEP44, CHAF1A, CHN1, CIP2A, CISD3, CKAP2, CKAP2L, CKLF, CKS1B, CKS2, CLSPN, CLTA, CMTM5, CNN3, CNTLN, CNTNAP2, COMMD4, COXFA4, CPNE8, CREB5, CRIP1, CTNNAL1, CXXC5, CYB5A, CYCS, DBI, DCK, DCTPP1, DCXR, DDX39A, DEK, DHFR, DIAPH3, DLGAP5, DNMT1, DPP7, DSN1, DTL, DTYMK, DUT, DYNC2I2, E2F1, ECI1, ECI2, EDF1, EEF1B2, EEF1D, EGR1, EIF1AX, EIF4E, ELAVL4, EML4, EML5, ENDOG, ERH, ESCO2, EVX2, EXOC4, EZH2, FAM107B, FAM111B, FANCB, FANCD2, FBLN1, FBXO5, FDPS, FEN1, FERMT2, FKBP3, FOS, FUCA2, FUS, GALK1, GATA2, GGCT, GGH, GINS2, GLO1, GMNN, GPR22, GRHPR, GTSE1, GULP1, H1-2, H1-5, H2AC11, H2AC20, H2AX, H2AZ1, H2AZ2, H3-3B, H3C2, H3C7, H3C8, H4C3, HAAO, HAND1, HAUS8, HDAC9, HELLS, HINT1, HIRIP3, HLA-A, HMGB1, HMGB2, HMGN2, HMX1, HNRNPA0, HNRNPA1, HNRNPA2B1, HNRNPA3, HNRNPAB, HNRNPD, HNRNPDL, HNRNPF, HNRNPM, HSD17B11, ICA1, IDH2, IER2, IER3, IFI27L2, IFI44, IFT25, IL6ST, IQGAP1, ITM2C, JUN, JUNB, KANK2, KHDRBS3, KIF11, KIF22, KIFC1, KLHL23, KPNA2, KRT19, LDHB, LGALS1, LGALS3, LGALS3BP, LIMA1, LMNA, LMNB1, LRR1, LSM3, LSM4, LSM6, LYN, MAB21L2, MAD2L1, MAGEA1, MARCHF11, MCM10, MCM2, MCM3, MCM4, MCM7, MDK, MEIS2, MELK, MGMT, MGST3, MIS18A, MIS18BP1, MKI67, MMD, MND1, MPHOSPH9, MRPL11, MRPL41, MRPL52, MT-ATP6, MT-CO3, MTHFD1, MXD3, MYBL2, MYL12A, MYL6, MZT2A, MZT2B, NAA38, NASP, NCAPD3, NCAPG, NCAPG2, NCAPH, NCAPH2, NCOA7, NDC80, NDUFB11, NDUFB6, NELFCD, NES, NFIB, NFIC, NPDC1, NRIP1, NRM, NRP2, NSD2, NT5DC2, NUCKS1, NUCLEOLIN, NUSAP1, NXT1, ORC6, PA2G4, PAICS, PAXX, PBK, PCLAF, PCNA, PCOLCE, PDCD5, PDLIM5, PFN1, PGAM2, PGP, PHF19, PHOX2A, PKMYT1, PLCB1, PLP2, PMAIP1, PNKD, PNN, POLE, POLE3, POLE4, POLQ, POLR2I, POLR2L, POLR3K, PPIA, PPP2R5C, PRC1, PRCD, PRDX4, PRIM1, PRPH, PRPSAP1, PRSS12, PRTFDC1, PSIP1, PSMC3, PSMC3IP, PSME1, PTMA, PXMP2, RAB13, RAB32, RABL6, RAD23B, RAD51AP1, RAD51C, RAN, RANBP1, RBBP7, RBMS3, RBMX, RFC1, RFC2, RFC3, RFC4, RFLNB, RGS5, RHOA, RHOB, RIF1, RMI2, RNASEH2B, RPA2, RPA3, RPL22L1, RPL26, RPL35, RPL41, RPL7A, RPL9, RPN2, RPS15, RPS2, RPS24, RPS3, RPS3A, RPS4X, RPS6, RPS9, RRM1, RRM2, RTKN2, SAC3D1, SACS, SEC61B, SEM1, SEPTIN11, SEPTIN7, SERF2, SERPINB6, SERPINE2, SET, SFRP1, SGCB, SGO1, SHD, SIVA1, SKA1, SKA2, SKA3, SLBP, SLC10A4, SMC1A, SMC2, SMC4, SNRNP25, SNRPB, SNRPD1, SNRPD3, SNRPE, SNRPG, SOCS3, SOD1, SON, SPC24, SPC25, SPOCK1, SRSF10, SRSF2, SRSF3, SRSF7, SRSF9, STAG2, STAT3, STMN1, STOML2, SUMO2, SUPT16H, SYNE2, SYNPO2, SYT4, TACC3, TCF19, TCF4, TEDC1, TEKT3, TEX15, TFDP1, TK1, TMEM106C, TMEM176A, TMEM176B, TMPO, TOMM5, TOP2A, TPM1, TPX2, TRIM47, TSPAN4, TSPO, TUBA1B, TUBA1C, TUBB, TUBB2A, TUBB4B, TUBG1, TWIST1, TXN, TYMS, UBE2C, UBE2T, UFD1, UHRF1, USP1, UXT, VEGFC, VRK1, WDR76, XRCC2, ZDHHC12, ZDHHC23, ZFP36, ZFP36L2, ZGRF1, ZNF326, ZNF547, ZWINT
